Paper: PMC5155386
Source: Rummagene, which extracts columns of genes from supplementary tables. Genes are given as human symbols even where the study used another organism, and not in the table's order.

Column: 13059_2016_1090_MOESM2_ESM.xlsx-S7-Positive_selection-Human_gene
Genes (93): PRKX, EFR3B, MPP4, KIF9, HNRNPH1, PPFIA1, ELOVL2, MCF2L, DDIAS, TEAD4, TLN1, AKNAD1, SLC4A9, HSPA4L, AFF3, FGF23, TRIM62, MSANTD4, AUNIP, ASH1L, FLACC1, SLC15A2, C10orf90, FIG4, OPTC, CCDC178, ATP10A, BRCA2, HPS1, N4BP2, RSAD2, CDC14A, DOCK8, CRLF3, COL4A2, TRMU, PPFIBP2, SULF1, MAP4K5, SYNPO, DPF3, RTKN, CCDC148, SERPINA5, GLOD4, IKBKE, JMJD1C, HJURP, USP42, GNPAT, MYO1F, YME1L1, USP35, DDN, E2F7, KNL1, CACNA1D, SLC27A6, ADHFE1, ADCY9, RC3H1, SDR42E1, ARHGEF37, SLC12A3, PIWIL1, MATN4, SETD1B, PARN, SLF1, SPTY2D1, EPHA3, PHTF2, CCNYL1, CTNNAL1, DNAH10, DARS1, MPP3, CCDC171, ALKBH1, PLEKHN1, C14orf39, RMDN1, PPP1R3A, GUCY2F, PLK4, FDFT1, DDX60, ARMCX6, USP45, ST18, ADAM15, RYR3, SPX

Column: 13059_2016_1090_MOESM2_ESM.xlsx-S7-Positive_selection-Gene_name
Genes (99): SETD1B, SLC27A6, RYR3, USP45, ASH1L, TLN1, MSANTD4, OPTC, CRLF3, PPP1R3A, HSPA4L, HJURP, MYO1F, CCDC148, GUCY2F, ADHFE1, C14orf39, CACNA1D, MATN4, SULF1, PPFIA1, MAP4K5, MEFV, GNPAT, DOCK8, GLOD4, EPHA3, TEAD4, TRMU, EFR3B, HPS1, PLK4, ADAM15, AFF3, SPX, DARS1, KNL1, RSAD2, RTKN, DDX60, JMJD1C, PRAG1, FIG4, USP42, RMDN1, HNRNPH1, SLC12A3, PLEKHN1, SLC15A2, GP6, SLF1, PPFIBP2, DPF3, PARN, ADCY9, CCNYL1, SLC4A9, IL17F, CCDC178, MCF2L, FLACC1, SERPINA5, MPP3, ARHGEF37, C10orf90, DDIAS, MPP4, CTNNAL1, N4BP2, AUNIP, ITGA10, COL4A2, FGF23, ATP10A, DDN, USP35, FDFT1, PRKX, SPTY2D1, ST18, CCDC171, PPP2R1B, IKBKE, ALKBH1, YME1L1, ARMCX6, AKNAD1, TRIM62, RC3H1, E2F7, SYNPO, DNAH10, PIWIL1, KIF9, SDR42E1, CDC14A, PHTF2, BRCA2, ELOVL2
